Paper: PMC7164425
Source: Rummagene, which extracts columns of genes from supplementary tables. Genes are given as human symbols even where the study used another organism, and not in the table's order.

Column: peerj-08-8982-s002.xls-ES_Variants-Gene_refGene
Caption: internal DMG cohort and public databases and fulfilling all of the remaining filtering criteria (**Table S2**)  The list of variants identified in KTCN individulas.The list of variants fulfilling the filtering criteria  Click here for additional data file
Genes (114): AGTR2 AIRE ANKDD1B ANKRD27 ANKRD35 APLF ARFGEF1 ARHGAP40 ARSB ARSD ATP2A1 ATP6V0D2 BIRC2 C1QL1 C20orf203 C22orf39 CAMSAP1 CBR4 CD48 CIMIP2B COL17A1 COL4A4 CRIP2 CUZD1 DEFB124 DENND1A DENND4C DHODH DNAH7 DYNC1H1 EFCAB12 FARS2 FREM2 FZD2 GPLD1 GRID2 HDAC9 HGS HIGD1B HOXA6 HS6ST3 HSD17B11 KAT2B KIF20B KLHL35 KNTC1 KRT26 KRT72 LCA5 LRP6 LTA4H MEF2D MINK1 MMP24 MRAP2 MROH9 MUC2 MYRIP NAGK NCOA6 NEMP1 NF1 NTM NXN ODAD2 OGFR OR2T6 PAK6 PCDHGA2 PDCD2 PDZD7 PIK3CG PLEC PLK5 PPP1R12A PPP1R17 PPP1R3D PPP3CC PRODH PSIP1 PTK6 RABGEF1 RASGRP2 RBAK RGS12 RNF123 SCN11A SCUBE3 SEMA4D SETD7 SGK2 SH3BP4 SH3YL1 SLC12A3 SLC30A6 SLC6A9 SLC75A1 SPINT2 SPRED2 SSX2IP STEAP4 TECPR1 TMEM88 TTN VANGL1 VWA5B1 WNT1 XIRP1 ZNF135 ZNF300 ZNF414 ZNF607 ZNF76 ZNF764

Column: peerj-08-8982-s002.xls-ES_Variants-Gene_knownGene
Genes (113): AGTR2 AIRE ANKDD1B ANKRD27 ANKRD35 APLF ARFGEF1 ARHGAP40 ARSB ARSD ATP2A1 ATP6V0D2 BIRC2 C1QL1 C20orf203 C22orf39 CAMSAP1 CBR4 CD48 CIMIP2B COL17A1 COL4A4 CRIP2 DEFB124 DENND1A DENND4C DHODH DNAH7 DYNC1H1 EFCAB12 FARS2 FREM2 FZD2 GPLD1 GRID2 HDAC9 HGS HIGD1B HOXA6 HS6ST3 HSD17B11 KAT2B KIF20B KLHL35 KNTC1 KRT26 KRT72 LCA5 LRP6 LTA4H MEF2D MINK1 MMP24 MRAP2 MROH9 MUC2 MYRIP NAGK NCOA6 NEMP1 NF1 NTM NXN ODAD2 OGFR OR2T6 PAK6 PCDHGA2 PDCD2 PDZD7 PIK3CG PLEC PLK5 PPP1R12A PPP1R17 PPP1R3D PPP3CC PRODH PSIP1 PTK6 RABGEF1 RASGRP2 RBAK RGS12 RNF123 SCN11A SCUBE3 SEMA4D SETD7 SGK2 SH3BP4 SH3YL1 SLC12A3 SLC30A6 SLC6A9 SLC75A1 SPINT2 SPRED2 SSX2IP STEAP4 TECPR1 TMEM88 TTN VANGL1 VWA5B1 WNT1 XIRP1 ZNF135 ZNF300 ZNF414 ZNF607 ZNF76 ZNF764

Column: peerj-08-8982-s002.xls-ES_Variants-Gene_ensGene
Genes (109): AGTR2 AIRE ANKDD1B ANKRD27 ANKRD35 APLF ARFGEF1 ARHGAP40 ARSB ARSD ATP2A1 ATP6V0D2 BIRC2 C1QL1 C20orf203 C22orf39 CAMSAP1 CBR4 CIMIP2B COL17A1 COL4A4 CRIP2 CUZD1 DEFB124 DENND1A DENND4C DHODH DNAH7 DYNC1H1 EFCAB12 FARS2 FREM2 FZD2 GPLD1 GRID2 HDAC9 HGS HIGD1B HOXA6 HS6ST3 HSD17B11 KAT2B KIF20B KLHL35 KNTC1 KRT26 KRT72 LCA5 LRP6 LTA4H MEF2D MINK1 MMP24 MRAP2 MROH9 MUC2 MYRIP NAGK NCOA6 NEMP1 NF1 NTM NXN ODAD2 OGFR OR2T6 PCDHGA2 PDCD2 PDZD7 PIK3CG PLEC PLK5 PPP1R12A PPP1R17 PPP1R3D PPP3CC PRODH PSIP1 PTK6 RASGRP2 RBAK RGS12 RNF123 SCN11A SCUBE3 SEMA4D SETD7 SGK2 SH3BP4 SH3YL1 SLC12A3 SLC30A6 SLC6A9 SLC75A1 SPINT2 SPRED2 SSX2IP STEAP4 TECPR1 TMEM88 TTN VANGL1 VWA5B1 WNT1 XIRP1 ZNF135 ZNF300 ZNF414 ZNF76
